Paper: PMC11621198
Source: Rummagene, which extracts columns of genes from supplementary tables. Genes are given as human symbols even where the study used another organism, and not in the table's order.

Column: 15010_2024_2312_MOESM1_ESM.docx-0-Gene_Allele_or_Haplotype
Genes (35): BACH2, CCR7, CD226, CD69, CENPW, CLEC16A, COBL, CTLA4, CTRB2, CTSH, ERBB3, GAB3, GLIS3, IFIH1, IL10, IL2, IL27, IL2RA, IL7R, INS, ORMDL3, PRKCQ, PRKD2, PTPN2, PTPN22, RASGRP1, RGS1, SH2B3, SIRPG, SKAP2, SMIM20, TAGAP, TLR8, TNFAIP3, ZFP36L1
